Gene lists read by software from the paper's tables and supplementary files (Rummagene). Names were converted to human gene symbols, whatever the organism studied; row order is not kept.

Genes (54): SOCS1, DEFB4A, KRT6B, CTSG, KLF4, IL22, NOS2, MPO, VEGFB, TNFRSF9, ELANE, KRT1, CARD14, TRAF3IP2, KRT14, NOS3, B3GNT2, KRT6A, NFKBIA, KRT10, IL17A, CXCL5, IL4R, KRT17, IFIH1, CXCL1, RIGI, KRT16, KRT6C, FBXL19, KRT5, RUNX3, STAT3, HLA-C, CARM1, PTPN22, LCE3A, KRT37, CXCR2, TNFAIP3, VDR, CDKAL1, RELB, LCE3B, STAT5A, TNIP1, IL23A, VEGFA, LCE3D, UBE2L3, IL36RN, TYK2, IL12B, GJB2
Column: fimmu-10-00589.nxml--Gene
Caption: and IL17A, IL22 and IL23A expression in psoriasis samples were also obtained for comparison (**Table 3**)  Correlation (R-values) of IL17A, IL22 and IL23A in psoriasis with genes linked to atopic dermatitis susceptibility through genome-wide association studies (56–61)GeneADAMTS10C11orf30LRRC32CARD11CCDC80CLEC16ACYP24A1FLGGLB1GPSM3IL18R1IL18RAPIL2IL6RKIF3AIL13NLRP10OR10A3OVOL1PFDN4PRR5LRAD50TMEM232SLC25A46TNFRSF6BZGPATZNF652

Genes (27): CLEC16A, IL2, ZNF652, FLG, OVOL1, IL18RAP, TMEM232, CARD11, TNFRSF6B, EMSY, ADAMTS10, IL6R, ZGPAT, PFDN4, IL18R1, IL13, GLB1, KIF3A, LRRC32, CYP24A1, CCDC80, PRR5L, OR10A3, NLRP10, SLC25A46, GPSM3, RAD50
Column: fimmu-10-00589.nxml--Unnamed_0

Paper: PMC6458264
